Paper: PMC6907735
Source: Rummagene, which extracts columns of genes from supplementary tables. Genes are given as human symbols even where the study used another organism, and not in the table's order.

Column: nihms-1061512.nxml--Gene
Caption: (AGPAT4) that was only identified with a fatty acid ratio before on this sample.19 **Table 2**  Results of significant (p < 2 × 10−7) SNPs from Fatty Acids comparing models with and without fatty acids as covariates. Our method and traditional methods on the raw data found the same SNPs significant in all casesELOVL2AGPAT4FADS1LPCAT3PTPRM
Genes (5): PTPRM LPCAT3 AGPAT4 FADS1 ELOVL2
